Paper: PMC10807068
Gene lists read by software from the paper's tables and supplementary files (Rummagene). Names were converted to human gene symbols, whatever the organism studied; row order is not kept.

Column: 40164_2024_480_MOESM2_ESM.pdf-2-Unnamed_0
Genes (16): SERF2 TERF2 ZC3H11A NOA1 PAX6 BTBD3 FBXW5 SETD7 TSPAN14 YAF2 CEP57 GCC2 IGFBP2 TCEA3 RAB3A VKORC1L1
